Paper: PMC6167051
Gene lists read by software from the paper's tables and supplementary files (Rummagene). Names were converted to human gene symbols, whatever the organism studied; row order is not kept.

Column: elife-39729.nxml--Gene
Caption: cDNA was synthesized with Superscript III (Invitrogen). Primers for each gene (sequence shown below, **Table 1**)  Primer sequences used for detecting mRNA for the respective genesKCNIP1KCNIP2KCNIP3KCNIP4HPRT1GAPDH
Genes (6): GAPDH HPRT1 KCNIP1 KCNIP2 KCNIP3 KCNIP4
